Paper: PMC7210475
Gene lists read by software from the paper's tables and supplementary files (Rummagene). Names were converted to human gene symbols, whatever the organism studied; row order is not kept.

Column: mmc2.xls-S5_Primers-Table_S5_Primers_sets_related_to_the_experimental_procedures
Caption: Supplementary data 2
Genes (38): ACAT1, ANKRD44, ARHGEF1, CASP1, CASP10, CDKN2A, CIMAP1B, DDX6, DNTT, FCRL3, GK5, GNAI1, GNS, HEATR5A, HNRNPA1, IFRD1, KDM5A, KIF2C, LAIR2, LYVE1, MMP8, NCAPH2, ORC6, PSMB7, PTGES, PTGES3, RNF4, SCAF11, SHANK3, SLC39A7, SNRPD1, SUMO1, TARM1, TESMIN, TNFAIP6, TRA2B, UBE2Q2, VEZT
